Paper: PMC6214225
Source: Rummagene, which extracts columns of genes from supplementary tables. Genes are given as human symbols even where the study used another organism, and not in the table's order.

Column: TERM-11-2667-s006.doc-0-Gene_name
Caption: Supporting info item  Click here for additional data file
Genes (20): NOTCH1 TFF3 KRT5 SPAG6 NOTCH4 ROPN1L MUC5AC IFT57 DNAH7 ID3 NOTCH2 HEY1 MNS1 NOTCH3 EFHC2 DNAI1 ID1 MUC5B KRT6B FOXJ1

Column: TERM-11-2667-s006.doc-1-Gene
Caption: Supporting info item  Click here for additional data file
Genes (21): E2F7 AGR3 CAPS KIF24 DNAI4 TUBB4B DNAI1 DYNLT2B DNAI3 CAP2 TEX30 RSPH4A CAPSL TUBB2A CETN2 RRAD PLK4 NEK2 TFF3 ZMYND12 RPGR

Column: TERM-11-2667-s006.doc-1-Gene_1
Caption: Supporting info item  Click here for additional data file
Genes (20): NEK2 CAPSL DYNLT2B RRAD DNAI1 CAPS TFF3 TUBB2A E2F7 TUBB4B RSPH4A AGR3 ZMYND12 PLK4 CETN2 DNAI3 RPGR CAP2 TEX30 DNAI4

Column: TERM-11-2667-s006.doc-1-Gene_2
Caption: Supporting info item  Click here for additional data file
Genes (22): CCNO KIF24 STX2 SPAG6 FOXN4 FSIP1 E2F7 NEK11 DNALI1 MYB IFT122 HES6 DYNLRB2 TUBB2A RAB36 ACTR6 DNAL1 BUB1 DNAH12 PLK4 FOXJ1 SLFN11

Column: TERM-11-2667-s006.doc-1-Gene_3
Caption: Supporting info item  Click here for additional data file
Genes (22): TPPP3 FOXN4 SGO2 CDK20 SPATA4 DNAI3 CLDN23 DNAI4 ACTR6 TUBB4B DNAI1 REC8 MAP3K19 GDF15 KATNAL2 ARL6 CDC20B TEKT1 SPAG6 CCNA1 MNS1 CLDN10

Column: TERM-11-2667-s006.doc-1-Gene_4
Caption: Supporting info item  Click here for additional data file
Genes (16): TFF3 TEKT2 KIF24 DNAI4 CLDN10 CLDN22 SCGB2A1 TUBB2A BUB1 DNAI3 REC8 NKX3-1 PPIL6 PHACTR3 CRIP1 CLDN3

Column: TERM-11-2667-s006.doc-2-Gene
Caption: Supporting info item  Click here for additional data file
Genes (14): ID3 NET1 CCND2 ACTB RHOV SMAD6 KRT6B CALML5 STOM CDC42EP3 PAPLN NBPF8 ADRB2 SLC34A2

Column: TERM-11-2667-s006.doc-2-Gene_1
Caption: Supporting info item  Click here for additional data file
Genes (13): PAPLN ADRB2 ACTB ID3 STOM SMAD6 SLC34A2 RHOV CDC42EP3 CCND2 CALML5 NET1 NBPF8

Column: TERM-11-2667-s006.doc-2-Gene_2
Caption: Supporting info item  Click here for additional data file
Genes (14): CRNN ITGB6 CDH6 TP53 ACTG1 ACTB S100A8 MDFIC NET1 EHF KRT6B EIF4G2 IRX6 CDKN2B

Column: TERM-11-2667-s006.doc-2-Gene_3
Caption: Supporting info item  Click here for additional data file
Genes (14): DDX60 ACTG1 ELF5 ERP29 MACF1 DLX5 MAL COL4A6 TGFBI CCND2 KRT6B PTHLH VCL ACTB

Column: TERM-11-2667-s006.doc-2-Gene_4
Caption: Supporting info item  Click here for additional data file
Genes (9): TGM5 EFEMP1 ACTG1 ADAM9 SPTBN1 TGM3 FBLN1 ZFYVE21 CNOT12

Column: TERM-11-2667-s006.doc-3-Gene
Caption: Supporting info item  Click here for additional data file
Genes (125): VWA3B DZIP3 TTLL6 RBKS NEK11 PLCH1 FOXJ1 TEKT1 C1orf87 RSPH1 STK33 PPM1E C7orf57 DNAH9 SPATA4 EFCAB6 SPAG17 CCDC17 MORN5 ARMC3 TTC21A CCDC146 CETN2 OSCP1 MS4A8 LRRC34 DYDC2 TTC29 FAM216B EFHB DNAH7 KCNRG MLF1 CFAP70 SPA17 LRRC46 IFT57 CFAP46 MAP3K19 ODAD4 ARMC2 CCDC89 MAK IQCK SPATA18 PPIL6 SERPINI2 CFAP52 SCGB2A1 KLHDC9 RPGR EFHC2 LRRC71 FANK1 NME5 ZNF474 DNAI3 RIBC2 PIERCE1 ZBBX SPAG6 SPATA17 DRC3 MNS1 DNAI1 TMEM190 CFAP157 SPEF2 CEP83 STOML3 ZNF20 B9D1 RSPH14 CFAP91 MAP6 XK IFT56 CHST9 PROM1 DNAJA4 RGS22 BBOF1 C21orf58 RSPH9 LRRC23 CCDC60 DNAH12 TMEM67 MYB DYNLRB2 ARL6 EFCAB12 KIF24 ZMYND10 STOX1 NME7 CLXN DRC2 MDH1B DNALI1 DEUP1 DCDC1 TEKT2 TOGARAM2 CFAP95 NSUN7 CFAP298 ROPN1L ECRG4 RSPH4A ODAD2 TEX9 WDR49 C6orf118 DNAI2 TSGA10 EFHC1 DLEC1 SPACA9 CYB5D1 UBXN10 DNAAF11 CFAP107 APOBEC4 IQUB

Column: TERM-11-2667-s006.doc-4-Gene
Caption: Supporting info item  Click here for additional data file
Genes (70): TSC22D1 NACC2 INSM1 NFX1 PSIP1 DAW1 PHTF1 GTF2I TEAD2 MDFIC TEF CAVIN3 TFCP2L1 SMAD6 TSHZ2 ZNF549 MYCL ID1 FOXN4 NKX3-1 YBX2 NFAT5 MAF ZNF85 ZNF664 KLF2 HELLS ZNF273 TSC22D3 XBP1 ATXN3 CCNC PPARGC1A IRX6 DLX5 ID2 MEF2A USF2 FOXJ1 CREB1 MBD2 PRRX2 HEY1 MYB HES2 ULK4 KLF10 SNAI2 ID3 NR4A2 RFX2 CAND2 ELF5 CBX7 XTBD1 NBPF8 TCEA3 HIF1A TP53 SOX2 HES6 E2F7 BCL11B ZBTB20 EHF HLF FOSB LMO4 ATOH8 TLE2
